Source: Rummagene, which extracts columns of genes from supplementary tables. Genes are given as human symbols even where the study used another organism, and not in the table's order.

Genes (9): C12orf57, C2, C3, C4A, C5, C6, C7, C9, SUPT20H
Column: 12890_2021_1752_MOESM1_ESM.docx-0-Measurement
Caption: In this study, **1**  Additional file 1. Test results of 10 different brands of spirometers

Genes (8): C12orf57, C2, C3, C4A, C5, C6, C7, C9
Column: 12890_2021_1752_MOESM1_ESM.docx-2-Measurement; 12890_2021_1752_MOESM1_ESM.docx-3-Number_Waveform
Caption: In this study, **1**  Additional file 1. Test results of 10 different brands of spirometers

Paper: PMC8734223
